Paper: PMC11341244
Gene lists read by software from the paper's tables and supplementary files (Rummagene). Names were converted to human gene symbols, whatever the organism studied; row order is not kept.

Column: main.nxml-Table_6-F; main.nxml-Table_8-F
Genes (8): F7, F9, F8, F10, F3, ATP5PF, F5, F2
